Paper: PMC12752342
Source: Rummagene, which extracts columns of genes from supplementary tables. Genes are given as human symbols even where the study used another organism, and not in the table's order.

Column: 40001_2025_Article_3497.nxml-Table_1-In_vitro_in_vivo
Genes (6): METTL3, METTL14, YTHDF2, FTO, ALKBH5, METTL5
